Source: Rummagene, which extracts columns of genes from supplementary tables. Genes are given as human symbols even where the study used another organism, and not in the table's order.

Genes (15): NSD3, KRAS, ATR, FGFR1, TP53, KIT, APC, EGFR, MYC, PIK3CA, EP300, PPP1R3A, FLT4, CDK4, MYCL
Column: oncotarget-08-57882.nxml--Gene

Paper: PMC5593691
